Gene lists read by software from the paper's tables and supplementary files (Rummagene). Names were converted to human gene symbols, whatever the organism studied; row order is not kept.

Genes (15): TLR2 GATA4 RAB32 SFRP5 MGMT CDX2 GATA5 SFRP2 MLH1 SYNE1 SOX17 SFRP4 SCGB3A1 EVL SFRP1
Column: v1.xml-Table_3-Gene

Genes (5): SOX17 SFRP1 SFRP4 SFRP5 SFRP2
Column: v1.xml-Table_4-Gene

Paper: PMC3206997
